Source: Rummagene, which extracts columns of genes from supplementary tables. Genes are given as human symbols even where the study used another organism, and not in the table's order.

Genes (19): IL4 IL6 LIF CXCL9 IL5 VEGFA IL10 TNF CCL2 CCL5 IL9 IL15 CALCA IL7 IL13 IL2 IL17A IL3 CXCL10
Column: 41598_2018_Article_34363.nxml--Analyte_pg_ml
Caption: of cytokines and chemokines, especially in the case of IL-6, IL-10, KC, MCP-1 and MIP-**2**  Concentrations of cytokines and chemokines in normal mouse plasma and in pools of exudates collected from mice 1 h after i.m. injection of 20 µg of either D. russelii or B. asper venoms. Quantification was performed by Luminex AssaysG-CSFEOTAXINGM-CSFIFNyIL-1aIL-1bIL-2IL-4IL-3IL-5IL-6IL-7IL-9IL-10IL-12p40IL-12p70LIFIL-13LIXIL-15IL-17IP-10KCMCP-1MIP-1aMIP-1bM-CSFMIP-2MIGRANTESVEGFTNF-a

Paper: PMC6208380
